Gene lists read by software from the paper's tables and supplementary files (Rummagene). Names were converted to human gene symbols, whatever the organism studied; row order is not kept.

Genes (7): ACAN COL1A1 COL2A1 GAPDH RUNX2 SOX9 VCAN
Column: fvets-08-671776.nxml--Gene
Caption: Germany. Details of each primer set for detection of gene expression are reported in **Table 1**  Primer sequences used for real-time polymerase chain reactionGAPDHCOL1A1COL2A1ACANVCANSOX9RUNX2

Paper: PMC8311290
